Gene lists read by software from the paper's tables and supplementary files (Rummagene). Names were converted to human gene symbols, whatever the organism studied; row order is not kept.

Genes (23): MARCO, LAMC2, GAS1, PRLR, CXCL10, NGFR, CXCL11, SERPINB5, CD209, CCL14, CXCL9, CCL18, S100A8, ITGB8, CXCL8, IL1RN, LAMB3, PLA2G2A, RELN, SFRP1, S100A9, SOX2, CXCL13
Column: 41417_2021_Article_369.nxml--GENE
Caption: a highly, statistically significant gene subset most substantially effected by p53 treatment (p value <0.0000**1**)  Strongly modulated genes effected by p53 treatment with at least a tenfold change in expressionSOX2S100A8SERPINB5CXCL10CXCL13CXCL9LAMB3LAMC2S100A9CXCL11ITGB8CXCL8IL1RNPLA2G2ACCL18CCL14SFRP1CD209MARCORELNNGFRGAS1PRLR

Genes (10): CD36, BMP2, CD47, COL11A2, CASP3, A2M, COL11A1, CDH1, CD44, COL17A1
Column: 41417_2021_369_MOESM3_ESM.docx-0-Stromal_Factor_Gene_Signature
Caption: stroma/fibrosis formation. The stroma-related gene pathway (which comprises >50 gene products (see Supplemental Table **1**)  Supplemental Table 1

Genes (10): COL6A3, ITGA1, COL5A1, ITGA2, COMP, ICAM1, COL4A5, ICAM3, CTSS, ICAM2
Column: 41417_2021_369_MOESM3_ESM.docx-0-Stromal_Factor_Gene_Signature_1
Caption: stroma/fibrosis formation. The stroma-related gene pathway (which comprises >50 gene products (see Supplemental Table **1**)  Supplemental Table 1

Genes (10): ITGA6, ITGB3, ITGB8, ITGB2, ITGAX, ITGAV, ITGA4, ITGAL, ITGAE, ITGAM
Column: 41417_2021_369_MOESM3_ESM.docx-0-Stromal_Factor_Gene_Signature_2
Caption: stroma/fibrosis formation. The stroma-related gene pathway (which comprises >50 gene products (see Supplemental Table **1**)  Supplemental Table 1

Genes (10): MMP1, NCAM1, LOXL2, KDR, LAMB3, LTBP1, MMP7, LAMC2, MMP9, LAMA1
Column: 41417_2021_369_MOESM3_ESM.docx-0-Stromal_Factor_Gene_Signature_3
Caption: stroma/fibrosis formation. The stroma-related gene pathway (which comprises >50 gene products (see Supplemental Table **1**)  Supplemental Table 1

Genes (10): TGFB1, SPP1, PECAM1, NID2, PDGFA, PLOD2, RELN, PRKCA, SERPINH1, PDGFB
Column: 41417_2021_369_MOESM3_ESM.docx-0-Stromal_Factor_Gene_Signature_4
Caption: stroma/fibrosis formation. The stroma-related gene pathway (which comprises >50 gene products (see Supplemental Table **1**)  Supplemental Table 1

Genes (5): TGFB2, THBS1, VCAM1, VCAN, TGFB3
Column: 41417_2021_369_MOESM3_ESM.docx-0-Stromal_Factor_Gene_Signature_5
Caption: stroma/fibrosis formation. The stroma-related gene pathway (which comprises >50 gene products (see Supplemental Table **1**)  Supplemental Table 1

Paper: PMC9209327
